Paper: PMC6657420 (part 1 of 7)
Gene lists read by software from the paper's tables and supplementary files (Rummagene). Names were converted to human gene symbols, whatever the organism studied; row order is not kept.

Column: Table_1.xlsx-BLCA_mut-Gene
Caption: for the presence or absence of specific genomic alteration events ( Figure 3 and **Supplementary Table S1**)  AUROCs for each event in the pan-cancer TCGA dataset (24 tumor types with at least 100 samples with co-measured genomic and expression data. The sheet name indicates the tumor type and genomic alteration type (mut: somatic mutation, amp: amplification, del: deletion)  Click here for additional data file
Genes (140): BIRC6, ATM, TP53, ARID2, FAT2, DMXL2, UTP20, FREM2, LAMA3, FLG, CREBBP, AHNAK, SMARCA4, EP300, NKTR, PIK3CA, NCOR2, TRIO, HMCN1, SACS, DST, NCOR1, PKHD1L1, MED12, UBR4, INO80, SYNE1, DNAH3, LRP2, ANK2, FRAS1, ERBB2, ACACA, VPS13D, VPS13B, TENM2, ANKHD1-EIF4EBP3, MPDZ, ELF3, MDN1, FBN2, XIRP2, LYST, CHD6, DNAH11, CHD7, TSC1, CHD2, KMT2B, DIDO1, NFE2L2, OBSCN, ZFHX4, BLTP2, UBR5, DSCAM, ADCY2, KLF5, HYDIN, FBXW7, FLG2, RELN, TRERF1, FGFR3, MYH9, ANKRD11, SPEN, RYR1, FRY, NALCN, TTN, KMT2C, PDE4DIP, HERC1, BLTP1, RB1, COL6A3, KMT2A, PCNT, ABCA13, RYR3, RARG, RXRA, ARID1A, CSMD2, AHNAK2, NF1, ERBB3, STAG2, ARHGAP35, GCC2, CUBN, AKAP9, MUC16, RYR2, PLEC, CELSR3, TNXB, DNAH5, TCHH, USH2A, DENND5B, KDM6A, FAT3, PCLO, ADAMTS12, SPTAN1, MUC17, SRCAP, LRRC7, ZZEF1, LRP1, ADGRV1, FAT4, LAMA2, CDKN1A, MYCBP2, NEB, HRNR, CSMD3, EFCAB5, KALRN, COL6A6, BRCA2, SYNE2, COL7A1, DNAH2, DSP, SCN1A, MACF1, FAT1, SPTA1, DNAH8, ASH1L, AFF3, LRP1B, WDFY3, KMT2D, ASXL2, ERCC2

Column: Table_1.xlsx-BLCA_amp-Gene
Genes (370): DDHD2, FAM91A1, RNF121, KAT6A, DHX36, TAMM41, SERP1, CLPTM1L, SDF2, PHF20L1, C19orf12, MED30, TBC1D31, SNRPB2, PAIP1, ANKRD16, WDR45B, GOLGA7, FLAD1, DHX40, GATAD2B, METTL2A, TMEM230, NBN, CCT5, PYGO2, USP6NL, CHRAC1, MRPS25, SIPA1L3, ARPC4, NLK, MTFR1, BAG4, EIF2AK1, CLEC16A, LTAP1, SLC25A44, CHMP4B, AP1B1, DCAF7, TSEN2, RPN2, NUBP1, ZC3H3, ACTL6A, SF3B4, CHTOP, HGS, ARMC8, ATP6V1C1, AZIN1, CTTN, KIF3B, UBE2V1, DDX27, EAF1, FANCD2, ATP6V1H, OPA1, ARNT, NSD3, MIMS1, SEC13, SMCHD1, VAMP4, METTL4, URI1, COMMD2, CDIPT, NFKBIB, CDC123, LRRC37B, PLPBP, H3-3B, COP1, ECH1, MRPL9, ANKRD46, PLEKHA2, AFG3L2, CDK5RAP1, AP5S1, DCLRE1C, TLK2, FBXO45, OTUD6B, PSMD8, SRP68, COPB2, AKT2, ALG3, SPIDR, LSM14A, KAT14, BRK1, NCBP2, CEP95, GPATCH1, DNAAF5, TRIP13, COMMD7, DUSP12, AMZ2, PIGU, PPFIA1, SUPT6H, RPRD2, ZNF146, NUFIP2, VPS45, DCAF13, EMC2, ENY2, TPMT, ACTR5, SH3BP5, TMEM267, TADA2A, TM9SF4, RB1CC1, MTDH, BRF2, CHMP1B, STAU2, BPNT2, CAPN7, YTHDF3, ANP32E, DEK, HACL1, KMT5B, TIGD5, MKRN2, FNTA, ASH2L, UBE2Q1, TAF2, NFS1, OTULIN, GOSR1, CSNK2A1, APMAP, SENP2, ARPC5, MKS1, TERF1, ZNF343, CCDC47, GZF1, DAP, FKBP1A, DDX52, COIL, ODR4, CEBPG, IGSF8, ENSA, COPA, RNF170, MGME1, UBR5, LTO1, ZC3H7A, GORAB, TTI1, ASXL1, E2F3, PUF60, ARHGEF7, MED10, NUDT19, TBCCD1, EIF3H, TATDN2, NIPBL, B4GALT3, POGZ, TTC33, POLB, C8orf76, EID2, MDM2, SUPT4H1, HAPSTR1, FAM220A, ERLIN2, GID8, PHF12, UBA2, DTNBP1, RTF2, COX6C, LYSMD1, BRIX1, MYL12B, DHX35, SMIM19, WIPI2, DERL1, COQ8B, POLDIP2, NDRG3, SPINT2, GDI2, TAF3, ICE1, STAM, RANBP9, NSMAF, MTERF3, HSD17B7, CEP250, PAK4, VAPA, ZFAND1, DNAJC19, AAR2, UPF2, CWC25, KMT2B, ZNF706, DCAF8, MTNAP1, PSMC4, LSG1, HEATR6, PPARG, YWHAB, CHCHD4, LSM3, NUF2, GON4L, ASCC2, SLC35H1, NPLOC4, ARFGEF1, NDUFB9, C6orf62, CPNE3, RALY, YWHAZ, RHOT1, ACOT13, CEP70, DVL3, DPM1, TRPC4AP, SUZ12, ZSWIM1, SDHC, MSL2, UBQLN4, SUCO, CACYBP, ZBTB35, HOOK3, AP3M2, USF2, PSMB4, NAPG, PLPP5, ANKRD27, PTK2, GPAT4, RICTOR, NSFL1C, MRPL13, PIGM, PLAGL2, ESF1, MTMR12, CCDC174, FADD, JAGN1, ATP5F1C, CTNNBL1, USF1, CERS2, SMG8, RNF2, C19orf47, PABPC1, FOXK2, ITCH, ZNF622, CPNE1, PRCC, NCOA6, NSMCE2, MRPS30, RAB2A, IGHMBP2, LARP4B, WDR70, ANKRD28, ARHGEF11, PDCD10, PRUNE1, NOL11, UBE2V2, ABCF3, CRBN, DEDD, TGS1, PPP1R2, GTPBP4, PHYH, TIPRL, POLR2K, CLK2, IKBKB, NUDT5, CEP192, COX11, MRS2, METTL18, SPATA2, RAB5A, FAM222B, DLG1, MRPS23, DHTKD1, RO60, MIEN1, SETDB1, CNOT2, APPBP2, RIMOC1, PDRG1, POGK, IFT52, SSR1, C17orf75, VHL, NADK2, DCUN1D1, MCUR1, GOLPH3, PEX2, MRPS28, CRTC2, MRPL15, SHKBP1, NDUFAF6, ALDH9A1, CRLS1, CEP76, DAP3, CDKAL1, EBAG9, PMM2, MPC2, HSPA14, TRIM37, HGH1, C5orf22, MRM2, CRNKL1, SETD5, COPS5, PSMD3, KRAS, RSRC1, RIDA, NOL7, MYNN, TEFM, WASHC5, TM2D2

Column: Table_1.xlsx-BLCA_del-Gene
Genes (525): CCNC, ANXA7, INPP5E, AP2A2, WDR20, HPS5, GTF3C5, DHX29, C1QBP, GIN1, NDUFS3, ELP2, FANCG, RCOR1, ACTR1A, MED4, TEX264, COPS7B, PELP1, GPALPP1, ARL14EP, PINX1, PDCL, PRPF8, UBQLN1, TNFRSF10B, TRAPPC8, GATB, DRG2, IP6K2, ATIC, APEH, ATG13, RPE, MAPK7, DNAJC25, HINT1, TRIM13, CUL3, MTCH2, DCTN6, MRPS2, YTHDC2, ANAPC2, RAD23B, FNDC3A, SMAP1, PHF11, KIAA0753, AKAP10, ZBTB43, GTF2H1, RHOT2, COPS9, COPS3, GNG10, WRAP53, TENT2, SLU7, RPP30, ORC4, DPH1, PHF7, ATP6V0C, GPR107, ZMYND19, UBE2I, CAMTA2, METTL15, SS18, CDK7, XPNPEP1, TRAPPC11, BORA, COG3, ANAPC16, DCTN3, ASCC1, NSD3, HPS1, BRD8, ANP32B, API5, SHQ1, LMAN2, NDUFA10, CREB3, MTERF4, CNTROB, SMIM19, KATNBL1, NUS1, HAUS6, ATXN10, FUBP3, CCDC6, PRPSAP2, KLHL9, TDRD3, BCCIP, SENP3, PTGR3, RNASEH2B, PRMT9, CHMP5, NDUFA8, MBD2, RAB14, RMND1, PLPP6, CAAP1, EIF3F, WDR5, MYO1C, SFT2D1, ATG5, POLDIP3, AP3M1, TUBE1, RPS12, MACROH2A1, NARS1, DMAC1, SP100, SELENOK, PEX7, MED7, ATP6V0E1, ANKFY1, APTX, GRHPR, ATPAF2, MRPL18, L3MBTL2, ARL2BP, FRA10AC1, AKIRIN2, SUPT20H, APIP, LONRF1, AASDHPPT, AKAP11, NAA60, UBAP2, CSNK1G3, QNG1, XPO7, MAP2K4, ARFIP2, UBAC1, RPS23, RPL26L1, HECA, BBIP1, ZBTB6, MFF, NT5DC1, RNF214, KDM4C, CEP57, PTPA, MEX3C, METTL16, PPWD1, ATAD1, RNGTT, DCAF12, MOCS2, ARFIP1, VWA8, CIZ1, ATG9A, POFUT3, ACADVL, NDEL1, SMNDC1, STX8, THYN1, ELP6, TMF1, TXNL1, TRAPPC6B, CAPRIN1, CCDC25, CEP78, ATG16L1, RPP14, MBD1, FTO, FAM120B, CASP8, TRIM35, ERCC8, WDR75, LIN7C, MPRIP, DYM, CAMLG, EPN2, TMEM11, MAPK9, NIPSNAP3A, SPTLC1, MAPKAP1, SCOC, UTP14C, PSME3IP1, CLN8, DNAJB12, TMEM268, ELP4, RNF26, ACP2, USP22, ZC3H13, PLEKHA2, CYB561D2, PCM1, BIRC2, ARMH3, ARK2N, EBPL, SMC5, URM1, CHID1, CNOT8, UQCR11, ZC3H15, DCAF10, CDC40, VTA1, CUL5, MSH3, MAIP1, CWC27, ZNF79, ERLIN2, TRMT11, DNAJA3, GLT8D1, CEP120, MTMR9, HARS2, EI24, TOB2, EXOSC1, YWHAE, ITGAE, RRP8, TIMM21, MED11, TNKS, COPS8, IP6K1, STK25, ALKBH5, RHOG, AAMP, SLC25A51, TRAPPC4, CARS1, NUCLEOLIN, ECPAS, ALKBH8, TMEM242, KLHL18, ILKAP, ELF1, ATP5F1A, CWC15, CWC22, HDHD2, C9orf40, PIK3C3, ATP6V1B2, REEP5, FBXW7, BNIP3L, MARK3, AGPAT5, CKS2, NUP88, BTF3, PEX16, ATP6V1D, ROGDI, MED16, SEC24C, NOL6, RIPK1, MED27, SUMO1, EHMT1, REXO4, EPG5, CHD1, MCPH1, ZCCHC9, SUCLG2, CDK9, ASF1A, DCPS, ALG2, TRAF3IP2, FKTN, AMBRA1, SARAF, NUFIP1, ZNF174, TRIM21, TTC19, RANBP6, DDX41, BLOC1S2, PSMC3, ALG9, ZCCHC10, FNTA, NDUFB3, DIS3L2, HINFP, TMX3, EIF4E2, NUP98, TMA16, POLRMT, ZNF263, DDX31, GTF2F2, ATRIP, SPRYD7, TFB1M, RNH1, SCLY, DNPEP, PMPCA, PLRG1, MSRA, COMMD9, VPS4B, DOLPP1, AGGF1, RYBP, PPP3CC, ASH2L, CDKN2B, ADO, ASB6, CDK5RAP2, EXT2, AKIP1, FXR2, DENND1A, PROSER1, HEMK1, UIMC1, PRKRA, DCTD, PHYKPL, ATP5MG, SAR1A, CLK4, SIGMAR1, COG6, MAT2B, EXTL3, SMAD2, PSMA1, POLE3, GFM2, NDUFB6, ADPRM, TBCA, ACO1, PSIP1, COX10, QRSL1, NDUFS4, SETD2, AP3M2, C18orf21, CDKN2A, TUBGCP2, FAM204A, EIF2S1, ZCCHC7, UBXN8, SPACA9, ENTPD4, FAF2, MRPS31, CDC42SE2, LTV1, SAMM50, DHX32, SAP30L, DPAGT1, MAP3K4, R3HCC1L, HOOK3, NUP214, JAK2, CLTA, TWF2, MAK16, GPAT4, DDX50, FYRD1, SENP6, PUM3, ELAC1, UBE2R2, PCBD2, NEIL2, BIN3, FAM120A, INTS6, PPIL4, MTRES1, BUD13, PDHX, CTR9, CHMP7, GORASP2, RAPGEF1, ELP3, BICD2, TPGS2, PABIR1, EIF3M, BRF2, WDR36, ARCN1, INTS9, AK3, ACO2, TRIP12, VDAC2, CDC37L1, ST13, ALG5, UFM1, ERICH1, DENND6A, TSC2, ELAC2, SCAP, GIGYF2, ARIH2, CETN3, C18orf32, PPP2R2A, FKBP15, MED9, DNAJC24, POLR1E, VPS36, PNRC1, CDADC1, TTLL11, TMEM250, CTSL, FLYWCH1, TRAPPC13, SPOUT1, WBP4, CTNS, HDLBP, FAM174A, WAPL, ABRAXAS2, RIOK2, TM2D2, SUCLA2, HDDC2, ANAPC10, GTF2E2, C10orf88, GAPVD1, CNOT7, C9orf72, PTDSS2, INTS10, MRPS27, STK11, HERC4, RELCH, FXN, GLYR1, NDUFC1, ORC3, PIGO, ATG12, SYNCRIP, NISCH, PPP2R2D, UBE2D2, AGTPBP1, RNPEPL1, WTAP, ERMARD, CSNK1A1, POLR3D, GLRX3, KCTD6, RNPS1, GHITM, INIP, ABITRAM, MRPL44, MGRN1, ARPC5L, RBM15B, RARS2, FOCAD, DIMT1, FASTKD2, TBC1D22A, DEAF1, TMEM259, NSMCE4A, SUGT1, VTI1B, ACTR8, TTI2

Column: Table_1.xlsx-BRCA_mut-Gene
Genes (11): TTN, CDH1, PTEN, PIK3CA, KMT2C, MAP3K1, MUC16, TP53, GATA3, MUC4, MUC12

Column: Table_1.xlsx-BRCA_amp-Gene
Genes (636): RNF114, VEZF1, RANBP9, CD2BP2, GRINA, ZFP41, PIGU, MED24, RAB2A, GNA13, TTC13, GGA3, GTF3C1, LARP4B, SSR2, ZNF623, DDX5, NSMCE1, OTUD7B, SNX27, DDX52, CANT1, GABPB2, MAL2, COPS5, MYBL1, GPS1, INTS4, VPS45, RPL30, RPN2, ILF2, PHF12, MRPL13, CSE1L, MRPL27, TOP1MT, SDE2, FN3KRP, PIP5K1A, TMCO1, NAXE, DSN1, RNPEP, UAP1, NUCKS1, SDCCAG8, ZC3H3, GDI2, WDR45B, TGS1, NSL1, RBBP5, PDK2, DCAF13, DSCC1, BPNT1, DCLRE1C, PRCC, POFUT1, ATP6V1C1, ZNF213, CLPTM1L, DAP3, PLPBP, DARS2, COG7, SMG8, INTS2, MRPL9, SMARCE1, CTTN, MLLT6, PHB1, C1orf56, RUSC1, SF3B4, USP32, SCYL3, EXOC7, PRPF3, POGZ, MIF4GD, SMG7, TAF2, CYRIB, LRATD2, VPS35L, ZNF174, IQCK, PGAP3, IGHMBP2, STARD3, SDF2, TMEM94, ZNF706, RAB40C, ATP6V1H, MAPKAPK2, MSTO1, UBE2V1, UQCC4, RB1CC1, NUDCD1, PEX2, RAB4A, BRF2, CDC73, PIP4K2B, ODR4, CLNS1A, PPP1R9B, EFNA1, RIPK2, YEATS4, FDPS, CLTC, LSM14B, FBH1, C1orf74, NDRG3, PRKDC, TOB1, EMC2, B3GALNT2, PPP2R5A, COX11, TUFT1, CLPB, GINS4, BLTP2, PPFIA1, TM2D2, JMJD6, ACTL6A, CENPL, ORMDL3, CKS1B, FAM20B, RAB3GAP2, SPRTN, MED30, USP36, ACBD3, UTP18, CHMP4C, GATAD2B, RAD21, LYPLA1, FLOT2, ARFGEF1, PI4KB, ARF1, HGH1, SEPHS2, JPT2, TCEA1, NCOA3, SLC26A11, STXBP4, LAPTM4B, ARV1, PTRH2, YY1AP1, POGK, CLEC16A, SDHC, SLC38A12, FLYWCH2, JTB, SPATA2, CACYBP, COA6, KAT6A, FBRS, CLN3, SLX4, TOMM20, METTL18, AKAP1, SLC35H1, GRB7, ESRP1, CCP110, GRHL2, TUBD1, NOL11, NSD3, PPP1R3D, TOMM40L, GLRX2, MTDH, FH, TM9SF4, STX6, RRP15, KDM2A, IQGAP3, SUMO2, KHDC4, RRS1, MBTD1, CDK12, B4GALT3, UBXN2B, AHCTF1, NDUFB9, KMT5B, ATAD2, AGO2, VCPIP1, UQCC1, ARID4B, RPS6KC1, KRABD5, ZBTB41, YTHDF3, PPME1, THEM6, AIDA, SPOP, NME1, ELMO2, SKA2, LRRCC1, NAT9, ENAH, PYGO2, HMOX2, CDK5RAP3, KAT7, TAF4, FIRRM, PIGM, NEK8, ARMC7, TRAPPC9, SLC25A19, NUFIP2, ADIPOR1, CCNE2, UCK2, SPIDR, LYPLAL1, POLD3, PITRM1, TPCN2, FBXL20, PYCR3, LETM2, DCTN5, TAF5L, ANKRD46, SRP68, CCDC47, ANKRD40, PRELID3B, TYW2, PNPO, MTERF3, C8orf76, NFE2L1, LTAP1, PUF60, THAP1, CABLES2, NCOA6, PAGR1, UBR5, BPNT2, RPRD2, CDKAL1, PMF1, TP53RK, ZNF646, HEATR1, INTS3, SPCS2, EXOSC4, NSMCE2, GOLGA7, F11R, MTBP, SLC20A2, PGS1, KRT222, SPATA17, VIRMA, RBM34, NUDT16L1, MDM4, TATDN1, URI1, MRPL38, ARL6IP1, IGSF9, POLB, SNX11, SUPT6H, MPC2, ARFGAP1, TACO1, CPNE3, CCT2, MTG2, YTHDF1, BLZF1, METTL25B, NVL, ABCB10, ALG1, CYB561, SRP9, TARBP1, PIGS, GORAB, APH1A, POLG2, SAP30BP, KATNIP, ACOT8, POLR3E, UBE2V2, LLGL2, IRF2BP2, ERBB2, IKBKB, EMSY, RPTOR, COG2, MIEN1, NLK, LRRC59, SUPT4H1, PSMD3, MRPS23, DHX40, NFATC2IP, RNF187, SUCO, ZNF747, MTFR1, TLK2, RUSF1, COPA, DHRS13, GPAT4, KRTCAP2, CHTOP, COIL, METTL2A, ORAI3, RSAD1, NFS1, HEATR6, DHX35, RAD51C, ADSS2, CYC1, NDUFC2, SETDB1, RNF170, NPEPPS, PARN, PARP1, TFB2M, PSEN2, COP1, RAB5IF, EPN3, METTL13, GGPS1, RBM17, PSMA7, VMP1, ASH2L, IFT52, ADAR, COQ7, UBQLN4, YWHAB, CDC123, FNTA, SS18L1, C2CD3, SMIM19, ERGIC3, TOM1L1, RTF2, FBXO28, MROH1, TPD52, INTS8, MSL1, CASC3, NCOA5, KNOP1, FXR1, RSF1, DERL1, GMEB2, DCAF8, SACK1H, CSNK1D, SCRIB, GID8, TMEM9, RMDN1, ARL8A, TPM3, PTK2, RAB6A, PPP6R3, STRADA, DPM1, MRPL10, STAU1, DYNLL2, VDAC3, CERS2, DCAF6, MLST8, INTS7, NARS2, NAA60, EARS2, ENY2, CCT5, STK3, WASHC5, MCM4, MKS1, STAM, DCAF7, PRPF18, HAX1, MRPL58, GON4L, KIFAP3, EMP2, CEP20, DNAJA3, NELFCD, RPRD1B, KIN, KPNB1, MFSD11, ANGEL2, COX20, NDUFAF6, AMZ2, RAB25, TBL3, NPLOC4, OSBPL2, MRPS28, DNAAF8, EBAG9, CEP250, AAR2, SNF8, ATP5PD, JMJD4, ZFP64, TERF1, GSPT1, RCE1, DDX42, TRMT1L, IPO9, UBN1, PAK1, PYCR2, TMEM65, EIF3H, PPP1CA, WBP2, PPM1D, HHAT, RO60, WIPF2, CALCOCO2, RAB11FIP1, ERLIN2, CRTC2, MRPL45, KPNA2, POLR2K, JMJD8, DYNLRB1, GLMP, ARHGEF11, MED13, AP3M2, UTP23, H3-3A, COA4, TSNAX, NSRP1, IMPA1, TNFAIP1, PRUNE1, UNK, BAG4, MIA3, GPATCH2, LASP1, SEPHS1, MAPRE1, DUSP12, CLK2, ZSWIM1, STAU2, MTNAP1, DEDD, PHF20L1, LYSMD1, ACBD6, NDUFAF8, MRPL15, SEPTIN9, FAM91A1, ALG8, RNF139, UBE2I, CCT3, URB2, OTUD6B, CISD3, LPGAT1, TIPRL, AURKA, DDX27, RIDA, LCMT1, GTPBP4, XPO6, COMMD7, TRIM37, PRPSAP1, MTMR4, GRB2, UBE2O, EIF2S2, CEP95, H3-3B, CNIH4, TRAM1, PSMD12, LIN9, HDGF, RECQL5, BCKDK, MAF1, THUMPD1, GOLPH3L, TBC1D31, MED1, PSMD4, ACTR5, FADD, PABPC1, TARS2, ACOX1, DNAH14, CWC25, FAHD1, NBN, CD46, GLYR1, ERI2, VMA12, CHCHD7, FTSJ3, YWHAZ, AZIN1, METRN, RBIS, RNF40, APPBP2, UBE2W, LACTB2, PSMB4, NUDT5, FOXK2, PLPP5, COG1, PTPN1, ATP5F1C, RNFT1, TTI1, TMEM68, ENSA, PIGC, RAB22A, GFER, METTL23, OSER1, SQLE, MSI2, CHRAC1, PTDSS1, TSEN15, DDHD2, NTPCR, WDR26, ERAL1, ELOC, THAP12, SLC35B1, POLDIP2, NUP85, BFAR, ZNF263, ISG20L2, CBX1, LTO1, ZNF622, EEF2KMT, NOL7, DIDO1, RCOR3, HAPSTR1, RAE1, SNRPE, NUBP1, ARMC1, CTNNBL1, ABHD15, EIF4A3, UCHL5, DDX59, NUP133, UTP25, NTAQ1, MRGBP

Column: Table_1.xlsx-BRCA_del-Gene
Genes (658): PACSIN2, INPP5K, ZFP1, NDUFAF1, TUBGCP3, CEP295, HBS1L, KBTBD3, TUBG2, NMT1, TRIM35, CLCN6, C6orf120, TBC1D22A, RCL1, MTMR10, RSF1, NOB1, SAMM50, MIS12, BNIP3L, EMSY, DCTN6, SPRYD7, PPP1R8, CRKL, SCAMP1, EDC4, SLMAP, SENP3, MTO1, HMGB1, PHKB, NMNAT1, NUP50, SIAH1, MEAK7, MTRF1, TRMT11, GTF3C6, RBM5, INTS9, ATXN7L3, ABR, NLRX1, PEX3, SNAP23, PPP2CB, MAPKBP1, RERE, TUBGCP2, MCPH1, AP3M2, TBC1D3, MTUS1, CTC1, RPA2, KAT6A, AGGF1, CNOT1, CEP164, YWHAE, DEPDC5, ADGRG1, NAGS, TTC19, ARL2BP, ARFGAP3, PDCD2, TPP2, UBE3A, BIN3, COG6, CABIN1, CMTR2, EIF3L, C8orf58, MTRES1, SMIM8, ZBTB44, HEMK1, POLR1D, NCOR1, PANX1, NSF, TMEM123, MRPL18, POFUT3, RTCB, TXN2, RNF167, GHDC, TNFRSF10B, ALG8, CLNS1A, DCUN1D2, PHACTR4, COA3, IP6K1, SREBF2, COPS3, GGA1, SMARCB1, EIF1, TRIM13, ABHD13, ACBD4, PUM3, COQ3, CNTROB, RBL2, RANBP6, ZNF395, MIEF1, ATP6V0A1, OBI1, DDX52, CEP57L1, EZH1, KCTD9, CLPB, ACADVL, IPO5, XPO7, TRAK1, LASP1, MAP3K7, PAK1, GINS4, ANKRA2, ATP9B, APEH, TBP, INTS6, DHDDS, VPS35, RPP14, PAFAH1B1, CDK19, ZBTB24, TRAF3IP2, SYNJ2BP, CCDC32, NHLRC3, STK24, SYF2, FNTA, DNAJA2, SNX19, CYB5D1, DIS3, BRF2, RMDN3, MTMR3, TADA2B, UHRF2, SACM1L, TENT4B, MTMR2, GPAT4, FECH, PSKH1, MFN2, CBFB, PLPBP, WASF2, ARHGEF7, TRMT44, TMEM218, NSD3, MED11, SCAF8, TSHZ1, DHRS12, KLHL9, SCO1, ATP6V1B2, DPH1, PTK2B, PAN3, AKAP10, TNKS, TTI2, ZNF407, RPS25, GPATCH8, ZFP90, C17orf75, SIRAL1, MTHFSD, TUG1, NDEL1, CWC25, CDAN1, PICALM, COG8, CUL4A, COPRS, ERCC5, ATXN10, ALDH3A2, CCAR2, GABARAPL2, TMX3, NISCH, EPN2, ARHGEF10, AFG1L, L3MBTL2, NPAT, MRPS31, MAP1LC3B, CIAO2B, ADSL, FLCN, ZDHHC7, MIER3, ELAC2, PHRF1, LZTFL1, ACTR8, NDFIP2, NUMB, FDX1, UBXN8, MRPL45, RPL22, RAB11FIP1, PIEZO1, PEX12, RARS2, ELP3, HPS4, MICU2, CBY1, DMAC1, MRPS27, DNAJC8, BCR, EXOSC6, CFDP1, ARID1B, DHX30, EMC8, WDTC1, NARS2, KDM4C, ZPR1, VPS39, PINX1, TANGO6, NUS1, ZC3H7B, CISD3, DCTD, CCDC25, KIAA1671, DDX28, DNAJC7, VPS37A, CHTF8, CWC15, PCM1, NAP1L4, TMEM184B, NSA2, GUCD1, HDDC2, TGDS, ATRIP, AP1G1, CNEP1R1, INTS10, BBS2, AP3B1, SUCLA2, KIAA0753, NAA16, ALG9, LSM1, TRAPPC13, NEURL4, RTL6, PIP4K2B, ZW10, RNF26, WRN, LIMK2, SAT2, HEATR3, ASCC2, DRG1, FNDC3A, EI24, SAP18, GINM1, STX8, EPHX2, PRIMPOL, ADPRM, INTS4, CDADC1, GOLGA7, RTN4IP1, GGNBP2, SF3A1, THAP12, SRP14, ZNF202, TADA2A, FYRD1, CAMTA2, TUBE1, GID4, FAM76A, CCDC90B, HDAC2, COX10, NKAPD1, BCL9L, AKIRIN2, ZZEF1, SEC22C, SEPSECS, NF1, CYB5R3, MTIF3, NEIL2, EED, COX4I1, ENTPD4, ASF1A, KDSR, ZMYM2, RPAIN, AP2A2, FHIP2B, RFT1, PDSS2, C2CD3, SARAF, FAM120B, ZNF18, TDRD3, PHF5A, USPL1, CDC40, CEP43, N4BP1, SENP6, DNAAF19, ERBIN, DCUN1D5, RBM26, ERI1, DCPS, SLC30A5, MPHOSPH8, MAPK1, CCNC, PSMD7, CHMP7, SLC25A26, BAP1, HSF2, SPECC1L, RNGTT, MED9, RHOBTB2, PPP3CC, EMC7, BAG4, UFSP2, CCDC43, VPS36, POLR3D, TBPL1, NF2, MTRF1L, LYRM2, CDRT4, DDHD2, LETM2, ATG5, PPP2R2D, NUP93, TM2D2, TMEM242, CIAPIN1, ULK2, HIKESHI, ASAH1, CARS2, NBR1, FBXO7, FDFT1, TAB1, TFDP1, ATPAF2, RB1, CYLD, NUP88, HINT3, NAXD, USP22, ATP5MG, BIRC2, PSME3IP1, COA4, AASDHPPT, PITPNA, ZNF830, SRRM1, TSR1, IKBKB, CSNK1E, EXOSC10, ANAPC4, CYB5B, RAB6A, TPRG1L, PREP, CEP104, JUP, GLT8D1, SMAD4, GOSR2, PITPNB, WDR59, GAN, PSMB1, SZRD1, RFWD3, PRPF8, QRSL1, ZNHIT3, ACO2, MCCC2, XRCC6, TXNL1, MPC1, NDUFAF4, UTP4, ANKRD10, SHMT1, GLG1, AARSD1, MAP2K4, RTL10, ZSWIM7, UBE2J1, KIAA1143, HP1BP3, PPP2R2A, VPS4B, CTNS, SMIM19, B9D1, MBD1, MBTPS1, LLGL1, ERLIN2, ITM2B, LTV1, MRE11, TRAPPC11, GTPBP1, ARGLU1, AKTIP, PEX26, CWF19L2, CHRNB1, KIF13B, ALKBH5, SYNRG, LONRF1, ZNF23, WBP4, TM9SF2, ACD, PPME1, EXTL3, ITFG1, DDX10, FAM76B, HDIP1, TOMM22, TCF20, IP6K2, CES2, CCDC122, CRK, ANKRD11, MED4, RHOT1, EIF4ENIF1, SREK1, DHX38, ZNF197, UBE4A, AP2B1, MAP3K4, ZC3H13, KBTBD6, ANKRD49, LIG3, NCBP3, DENND6A, RPF2, UGGT2, UBAC2, ATMIN, OSBP, WTAP, ZNF445, ARIH2, CDC37L1, CMIP, GTF2E2, CNOT7, N4BP2L2, SHQ1, METTL16, GPBP1, ASH2L, USB1, NDUFA6, RNF6, RPA1, ESD, EIF3D, CDC27, CUL5, SF3B5, ALG5, RWDD1, ZNF70, ACAD8, MTMR9, SPCS2, IVD, CEP57, NFRKB, RFFL, RAD51D, RNF146, RBM7, COQ6, CCDC66, GPALPP1, MRM1, NDUFC2, PHF11, CCDC125, MRTFA, GFM2, MPRIP, VAC14, SYNCRIP, REPS1, USP48, SERAC1, PDHB, NARS1, SLC20A2, UFM1, KLHL18, COG3, DCAKD, IST1, PPP1R3B, TERF2IP, RPUSD4, ATP6V1E1, NUDT21, DPAGT1, UBE2G1, BCL2L13, FXR2, VTA1, VAMP3, AQR, MAPK7, SMAP1, PSMD6, PDE12, WWP2, MINK1, MYO1C, POLDIP3, DYNC1LI2, DFFA, KATNB1, NUP43, SLC25A17, FOXO3, FAN1, ZUP1, LRRC27, BECN1, HSCB, PRDM2, CASP9, POLD3, CLN5, DHX8, MON1B, COMMD6, BUD13, TNRC6B, NFATC3, DUS2, RELCH, AARS1, TMEM126A, COASY, KGD4, TOLLIP, LEPROTL1, LAMP1, ARCN1, SDHD, ZFP3, USP45, NEK3, DCAF1, LRRC47, DHODH, TPT1, DUSP3, TASOR, MSANTD4, AATF, MTFR1L, TVP23B, POLB, AHDC1, CLN8, TIMM21, ELP5, ANKFY1, SEC63, NAE1, BKGD, HERPUD1, BRD7, THOC5, POC5, RAB28, CSNK2A2, SMYD4, TMEM170A, DHRS7B, RNF185, ERICH1, FBXO31, ST13, SMG6

Column: Table_1.xlsx-CESC_mut-Gene
Genes (130): GTF3C1, ARID1A, XIRP2, VPS13A, LRP2, FAT1, ABCA13, ZNF750, NHS, POLQ, FAT3, DYNC2H1, PRKDC, OBSCN, NEB, DSP, MED1, CHD7, HUWE1, GOLGB1, HRNR, LRP1B, ADAMTS20, MAP3K5, KMT2C, TPR, HELZ2, PKHD1L1, ERBB2, VCAN, NBEAL1, DNAH11, THSD7B, RGPD4, FBXW7, ABCA12, EP300, PKD1, HLA-A, MYH15, ANK3, NAV3, PLEC, SRCAP, FLG, ATM, NFE2L2, SI, DNAH10, NOTCH1, APOB, WDFY4, CSMD1, MUC4, DNAH8, BSN, COL11A1, MYH9, VPS13B, DNAH1, PDE4DIP, PTPRC, BOD1L1, MYO15A, HIVEP1, DNAH6, WIZ, MGAM, ERBB3, RYR3, PKHD1, DNAH3, ALMS1, TTN, FMN2, TRRAP, TENM1, MT-ND5, SPEN, RYR2, MDN1, PCLO, DYNC1H1, NSD1, HFM1, PLCB1, MUC12, ANK2, SYNE2, DST, PREX1, RYR1, CUBN, MUC5B, FRAS1, PIK3CA, DOP1B, CHD4, MUC16, DNAH5, MUC17, DMD, SYNE1, FSIP2, USH2A, FAT2, BPTF, CREBBP, AHNAK2, MXRA5, IGFN1, KRAS, PTEN, GPR179, ZFHX3, ADGRG4, CSMD3, ADGRB3, KMT2D, ADGRV1, DNAH2, CMYA5, DCHS1, MACF1, EYS, PTPRD, HMCN1, SPTAN1, SYTL2, HLA-B

Column: Table_1.xlsx-CESC_amp-Gene
Genes (240): HNRNPUL1, AHCY, ARNT, FAM20B, PHC3, C19orf47, ARL6, ACTL6A, TMEM123, HLTF, ADSS2, PLD1, MED29, CENPL, SF3B4, PARP1, NADK2, RAB2A, ERCC1, RIMOC1, ARFGAP1, RICTOR, HMCES, HGH1, MIX23, MTERF3, COMMD2, TP53RK, RNASEH1, CNBP, NMD3, GABPB2, GSK3B, E2F6, PHF20, ATP11B, TIMMDC1, PYCR2, HPS3, ATAT1, ACTR5, BLOC1S3, USF2, U2SURP, EIF3E, ACTN4, MPC2, B4GALT3, CTNNBL1, DMAC2, SLC25A36, ACAP2, LTAP1, ANKRD46, OSER1, C5orf22, NCOA6, TFB2M, ASTE1, DCAF13, CCNL1, CEP89, CCDC97, PIK3R4, SUB1, BRIX1, MRPL36, EGLN2, CNIH4, RSRC1, UBE2V2, MFN1, TMCO1, RAE1, UBA2, CLDND1, CNOT3, CPNE1, NDUFAF6, GINS1, ZNF148, GZF1, CSNK2A1, AKT2, RYK, GTF2H4, SMG9, CEP250, DDX59, POFUT1, CLK2, WDR70, CRNKL1, BPNT2, DSN1, ATP6V1C1, CEP70, LSM14A, CDS2, WWP1, DCUN1D1, PDRG1, TPX2, MYNN, DZANK1, STK4, ACAD9, GEMIN7, ADIPOR1, NIPBL, URI1, UBE2V1, TARBP1, ELOC, DNAJB11, SNRPD2, PPP5C, TBL1XR1, CLPTM1L, DBR1, IFT80, XRN2, ZNF622, RPRD2, PDCD10, DNAJC19, ASB7, YTHDF3, RCL1, ANGEL2, LIN37, MBD4, MFSD1, PAK4, MCM8, GMPS, ATRAID, AP5S1, NSFL1C, CHRAC1, ACOT8, CSE1L, RALY, MARCHF6, DCUN1D5, CIP2A, DIDO1, AHCTF1, PXMP4, TOPBP1, RNF139, TMEM267, PRKAA1, ARL13B, MRPS28, EFR3A, ABHD10, ATP1B3, DIPK2A, NDUFAF7, YAP1, MTDH, ABCF1, AZIN1, ADAR, NDUFAF5, COPB2, GTF2E1, TRPC4AP, UTP25, METTL18, MSL2, ATP6V1A, ARMC8, EPN1, DDX1, RNF7, UMPS, OTUD6B, ARPC5, ARMC1, TRIP13, EBAG9, TBCE, ZBTB35, AAR2, ASXL1, FH, UQCC1, PIK3CA, BDH1, GGPS1, NAXE, B3GNT5, PIGU, DAP3, GPATCH1, DHX35, YWHAB, ABCC5, VAMP4, OTULIN, MED10, PHF20L1, BIRC2, EIF3H, WASHC5, ICE1, ATRN, ATG3, ATAD2, CCT5, APH1A, DERL1, EID2, ABHD12, CACYBP, CPSF3, ZNF180, DCAF8, MCM2, PLGRKT, PSMC4, CDK5RAP1, APMAP, KPNA4, PSMD8, ARHGEF1, CLPTM1, FLAD1, ZNF805, ECT2, EDEM2, CEP63, MAPRE1, TMEM230, ABCB10, POLR3F, CHMP4B, UBQLN4

Column: Table_1.xlsx-CESC_del-Gene
Genes (506): PHYKPL, AFDN, DHX30, RFC3, CHAF1A, PCMT1, ASH2L, BUD13, RAB5A, PPP2R2A, HELQ, PPFIA1, COPS4, FBXL17, PSMD6, FUCA2, PSME3IP1, ULK4, ERGIC2, ATP6V1B2, COG3, GTF2E2, MAPDA, SMIM13, DHRS12, DYNC1LI2, CHMP2B, CAPRIN1, COG4, RFXAP, CHID1, SPCS2, UBL3, PTEN, FOXK2, UTP4, LIAS, CLASP2, ANKFY1, SNRNP48, ABT1, MTRF1L, PUM3, APIP, ATG13, ARF5, LARS2, DCUN1D5, EVI5L, CEP164, ANAPC10, PRMT9, TIMM29, FECH, RAD18, R3HDM4, DIS3L2, COPS8, EMC8, TM2D2, PDHX, CDCA2, GMPPB, CTC1, ANKRD28, MON1A, IDH1, SWAP70, SNX19, NOL7, RAF1, NKAPD1, AKTIP, CFAP20, KANSL1L, SCLY, GPR108, CHORDC1, MAP2K4, HAUS1, MON1B, AASDH, CDC123, ZNF286A, ARHGEF12, DYNC1H1, GOLGA4, DCAF16, TTI2, ANKMY1, FYCO1, PARVA, ZNF212, MAIP1, C3orf38, SPAG16, YWHAE, RPL14, NIF3L1, WRNIP1, HMGB1, BLOC1S6, EZR, CUL3, MPHOSPH8, IFT54, SAE1, NCKIPSD, KPNA3, CHMP7, METTL14, CNTROB, ALKBH5, STK24, TIMM21, AK3, ELF1, AGPAT5, RAB11B, LIG1, ELAVL1, DCTN6, ARL6IP5, NUP98, TRIP12, CREB1, DHX38, C6orf120, CARS1, TNIP2, ATMIN, SETMAR, NSD3, ANO10, DEK, ARL14EP, RELCH, TBC1D5, WAC, CNOT4, MTHFSD, LRBA, LSM8, COX18, RB1, FBXO36, CENPK, CHP1, SLTM, SUMO1, VTA1, FAM8A1, CREBZF, FDX1, CLNS1A, MOCS2, BIN3, ALG5, ARL2BP, ANXA7, TPGS2, C19orf25, RDX, SETD5, ZNF24, E2F4, AGK, BUB3, ALKBH8, TRAPPC11, ENTPD4, GBE1, ADD1, AP1AR, FOCAD, AIMP1, ATM, LCORL, MICU2, COX10, IFT88, REXO2, BCLAF1, SDHD, STX18, SFMBT1, ALS2, BRD7, PHAF1, AAMP, POLR2E, COG6, ATP5F1A, NECAP1, RPUSD2, AP3D1, AKT1, NUP58, CBR4, MKLN1, ERCC8, ABCB8, NUCLEOLIN, AKAP11, INTS12, BAG5, SF3A2, MTMR2, TMX3, CDYL, MTCH2, INPP5A, ORC3, TCAIM, TDRD3, POLRMT, BRF2, OTUD4, KLC1, RYBP, HINT3, COPS3, SMARCC1, GOLT1B, SMARCAL1, ZNF346, MICOS13, CCDC82, TMEM135, ATG2B, STRAP, FTO, SF3B3, WDR1, LYRM2, DDX19A, PROSER1, RAVER1, HSBP1, KCNIP4, SUGT1, ARCN1, R3HCC1L, FBXL5, TBC1D1, ABCF2, KIN, EXOSC6, ARPC4, ELP4, ASF1A, BTD, ACAT1, DPH1, ARID1B, PCM1, HPF1, DTWD1, PACRGL, PPA2, PPP2CA, BCS1L, ELAC2, DCPH1, DCPS, BIRC2, FNDC3A, MIER2, TAB2, ATXN7, DPP9, CDADC1, TIRAP, TTC19, POMGNT2, CANX, WRAP53, TMEM129, MCPH1, NEK3, RAP1GDS1, PPME1, CTNNB1, ACAD8, CHEK1, CTR9, C11orf71, HSPA14, CASP3, COPS2, FBXL12, AGGF1, BLOC1S4, RNF6, SNX24, AP4E1, INO80D, MMS22L, TRAF6, IBTK, ATG12, FADD, API5, ELF2, CACUL1, CMTM6, CDS1, MAP7, BIVM, TMA16, ERICH1, ATG16L1, PPP6R3, YME1L1, SGTA, ATP9B, APBA3, STIM2, NDUFS4, OCIAD1, ALPK1, RHOA, REXO1, RPRD1A, GPR180, GHITM, ARFIP2, ANAPC4, LEO1, PREP, GINM1, ABI2, CCDC25, FBXW7, ACADVL, LIN7C, BMPR2, MAGI1, CCDC174, CENPC, RALBP1, ESD, SMAD2, WDR7, SMAD4, MED7, IPO7, ABHD18, ALG8, CAAP1, BRPF1, EEF2, KCTD6, G3BP2, VGLL4, ELP3, GOLGA7, CUL2, ACTR1A, NKIRAS1, DNAJA2, IQSEC1, EIF4E2, TMF1, PRPSAP2, UFSP2, MRPS31, ACY1, CRBN, MCMBP, RPA1, PEX7, REEP5, CACTIN, YJU2, CCNH, CNOT7, ACAA1, MACROH2A1, DCTD, PLGRKT, LIMD1, PPP2R5C, RCOR1, MARK3, BORA, NFXL1, MFF, RHNO1, MAPK7, CDKAL1, AP3M2, METTL16, COA4, MAPK9, DNAJB14, DHX29, KIF5B, MBD3, ATRIP, SCAF8, AZI2, GNPDA2, DDX47, HBS1L, ZC3H15, HMBOX1, NUDCD2, MED21, AASDHPPT, SHOC2, PDS5A, MTIF3, DNAJC24, ATPAF2, ATAD1, AP2A2, C11orf58, XPNPEP1, ANKRD42, AFG2B, TMEM242, PDCD2, N4BP2L2, NAA15, SEC24B, TBCEL, CLN8, MRS2, FARSB, ATG7, CLPP, CEP43, NSD2, BOD1L1, DYM, ACER3, TAMM41, DPH3, NGLY1, GRSF1, TULP4, ASB1, HIKESHI, ALG9, AMBRA1, AMFR, GET3, ACTR8, APPL1, FBXO8, MGA, LSM6, FASTKD2, TRAPPC13, ARHGEF3, ANKRD49, BCCIP, DEAF1, GORASP1, DHRS7B, DLD, ATXN3, ARFIP1, SLC30A9, CCDC9, RPE, TMEM87A, GLUD1, ANKRD11, HDLBP, MIPEP, VAC14, ZMYM2, E2F3, IPO11, FIG4, DDX41, BBS7, C9orf72, EIF4EBP2, ENOPH1, AHI1, ADIPOR2, MTMR6, MPHOSPH6, GIGYF2, TBC1D7, AQR, COQ2, CPAP, POLR2M, ASCC1, CEP295, SAR1B, CWC15, BTRC, VWA8, ATG5, FLCN, C4orf46, CTTN, AP1G1, CWC27, DDX50, EXOC4
